Paper: PMC7189478
Source: Rummagene, which extracts columns of genes from supplementary tables. Genes are given as human symbols even where the study used another organism, and not in the table's order.

Column: bsr-40-bsr20194512.nxml--Host_gene
Caption: exosomal circRNAs, we listed top 10 differentially expressed circRNAs and their detailed information in **Table 1**  Top 10 differentially expressed exsomal circRNAs in LUSC samples compared with controlBICC1S100A2ARHGAP29SLCO1B3FMN1KRT17SLC16A12PREX2PITX1KRT6B
Genes (10): ARHGAP29 BICC1 FMN1 KRT17 KRT6B PITX1 PREX2 S100A2 SLC16A12 SLCO1B3
